Paper: PMC6194152 (part 1 of 3)
Gene lists read by software from the paper's tables and supplementary files (Rummagene). Names were converted to human gene symbols, whatever the organism studied; row order is not kept.

Column: Data_Sheet_4.xlsx-kME-Brown; Data_Sheet_4.xlsx-kIM-Brown
Caption: Supplementary File **S4**  Properties of co-expression modules using signed WGCNA in normal endometrium data generated by Tamaresis et al. (2014) study; module membership or intramodular connectivity measures (kIM and kME) were calculated for non-preserved modules  Click here for additional data file
Genes (1048): SRPRB, RPL35A, HIKESHI, DUT, LMAN1, UMPS, NETO2, RACGAP1, DSCC1, SYT1, ME1, PTEN, EDNRA, LUC7L2, PAPOLA, GEN1, XPO7, SLC52A3, ZNF93, ITPRIPL2, FANCI, CEP78, ST3GAL2, FOXRED1, CASKIN1, PPP1CC, GYPC, MTFP1, HARS1, MRAP2, DLG1, DFFA, PSIP1, CSE1L, RPS2, PDIA6, KDELR2, HVCN1, HYI, HSPD1, HNRNPH3, HELLS, GDI2, FGF1, TRIM6, NEFM, SMARCD3, CYGB, CDK2AP1, VWC2, SMARCD1, E2F1, CCNB2, CCDC18, C14orf132, ZNF516, SLC16A9, PKMYT1, SYNCRIP, FNDC3B, AIFM1, NCAPD3, RUSC2, CKAP5, TSLIG3A, ANK2, TFDP2, MLH1, CDC7, DHX40, ZKSCAN8, E2F8, ISOC1, TATDN2, FGD1, POGLUT3, PRPF40A, CDK5RAP2, LAMA1, SNX18, NREP, BORA, CPSF6, PODXL, NOVA1, RRM2, API5, ODF2, H2AZ2, MATR3, NMT2, NUP43, NUCKS1, NAP1L1, PGD, PLK1, RFX5, BRCC3, PDCD7, CIB2, POLA1, PEAK1, EPB41L2, HNRNPA0, EPHA5, SRSF1, TOP2B, RPL9, GALNT12, MCM3, RUVBL1, MASTL, ATP23, TPX2, RFC3, ELK1, PALLD, IPO5, ADAMTS6, CCDC57, CMTM6, DNALI1, ZNF703, HNRNPUL2, CDH11, HNRNPU, GALC, POMP, SPIRE2, MTCL1, SNRPB, DPH2, CPQ, LDHB, PAK1, NAV1, ARHGEF26, TUBGCP4, TTLL5, MYO1B, LIN9, SSR3, C4orf46, SULT1A2, KMO, KCNIP4, DST, NCAPH, PGPEP1, UACA, ATP5F1A, RAD51, SRPK1, CEP55, HDAC1, GOLM1, SSB, ANLN, CELSR3, STT3B, VPS45, RBP5, DSN1, CBY1, PCSK5, PPIL1, DACT3, CCND1, MLLT1, ABI2, MDC1, CIP2A, DPH5, PCGF6, BRI3BP, SOX4, P2RY14, COL12A1, B3GALNT2, PDE5A, CSRNP3, PRKD3, PRSS35, SAE1, ADNP, UGCG, MRPL51, KL, COX7C, GCLC, DROSHA, SNRNP40, EGFL6, NAA25, HSD17B14, CADM1, SMC4, HEXB, HMG20A, SEPHS1, HNRNPA2B1, NEK2, POLR1C, HHIP, AP3M2, WDR73, PIM2, RFWD3, CFAP91, TRMT9B, ARL15, ST3GAL5, EXT1, GCK, POLE3, CDKN3, ZNF106, SIVA1, VBP1, IFT25, MKI67, PAICS, IARS1, DLGAP5, AGAP1, CHAF1B, OAZ2, E2F7, PGRMC1, MAP1B, ESR1, TTK, AKAP1, ATP1B3, CNNM2, NECTIN1, NRXN2, MAT2A, SLC19A1, VANGL1, ZBED5, IL17RB, TOP2A, SLC29A4, RPL3, SASS6, PABIR3, MYB, TMEM106C, GPATCH2, NCAPD2, RAVER2, CEP152, CCDC157, RPL22, SLIT1, PCNA, RPS24, DPF1, PRSS23, BMS1, NF1, SAMM50, RPS23, C18orf54, DTYMK, APLP1, SH3BGR, SLC39A6, TCF19, IFFO2, DLC1, BUB1B, MXD3, LEKR1, AADAT, HSPA12A, ATF5, NRCAM, DEPDC1, KNTC1, EXO1, MTFR2, HMGA2, CEP19, ZNF362, PGAP4, GAR1, AUTS2, FANCL, SOX12, PSMA2, TSEN2, SLAMF1, IRAG1, ENC1, RDX, C2CD4C, CDK14, NPAS3, DRC11, TSHZ3, ORC6, BMPR1B, MCM6, RPP14, ALDH1A1, FKBP9, PGR, TMEM168, CACHD1, OIP5, ALDH7A1, MAP4, PARP1, MELK, KNSTRN, CCT5, TJAP1, GDF3, CEP85, SF3B3, CDC6, ANKRD45, SF3A3, ARL3, MYLK, SFRP1, SLC13A3, ZNF512B, CYB5D1, HMMR, ARNT2, CEP97, EWSR1, TYW3, UNC119, POGK, CFAP119, PRC1, PMAIP1, KPNA2, MIMS2, CXADR, LEF1, BHMT2, RARA, PRKCQ, CDCA7, PRR11, SIGMAR1, MND1, CGNL1, TMPO, RASSF2, SYDE1, RAB30, GRAP, SMYD3, POLE2, NAE1, ATP5PO, FREM1, TMEM97, ZNF286A, PRSS12, SFXN5, CCT4, ILF3, FAM111A, TPGS2, HNRNPD, ZNF219, ASPNAT, SKP2, MBOAT1, CCNJL, ANP32A, EXOG, DNAJC9, ASPM, UCHL1, IFI27L2, VEZF1, KIF7, LMNB1, SNRPF, PLEKHG2, IFT57, SFRP4, ZNF551, AP2S1, BLM, PAG1, VDAC3, CCBE1, TNFRSF19, SHPK, FAM13B, PTCH1, CMC2, ATP5MJ, CFAP410, DPY19L1, COPS8, AZIN1, CHML, ZCCHC14, PHB2, FAXC, ANO4, RBBP4, F13A1, MTUS2, SPIN1, SKA2, DNAJC10, UBE2A, SLC4A3, TAGAP, FBF1, FANCD2, NXNL2, PFKM, CENPN, RGS7BP, USP1, SRSF7, HJURP, KIF14, SLC18B1, SALL1, PSMD1, SSPN, NUSAP1, ZNF8, ANP32E, GGH, SLC35B1, CCT6A, GSTA3, UTP4, THYN1, SLC5A3, HPF1, TENM4, HCFC1R1, TMF1, KMT2E, MYH10, TULP4, RPL31, LIPA, TRA2B, SMYD2, APBA2, ARHGAP11A, RMI1, NACAD, RALGPS2, XRCC5, CPM, IQCE, SHCBP1, CKS1B, GPAT3, ARHGEF9, VIM, ASB3, CCNA1, PER3, RFC4, ATXN10, TIPIN, UBXN7, SRM, LGALSL, NCOA4, RCN2, TFCP2, PKN3, DHX15, TTYH3, CHD1L, ERCC6L, ZNF496, THOC1, HMGB3, TMEM39B, S1PR5, MMD, MIS18A, CEP162, CLTC, SKIC8, PMS1, PCDH10, PKP4, GAS7, FOXS1, PHC1, CENPK, SLC25A6, COL3A1, GPC2, FRRS1L, POLD3, C5orf34, OLFM4, MCM4, SPDL1, LAMA4, DTL, BUB1, FCGRT, MMP16, RHOBTB1, ZWINT, SKA1, GTSE1, PTP4A3, CTPS1, DNAJB5, IL32, CBX2, ADCK1, MYEF2, ETNK2, WDR12, TYMS, ZNF443, HYLS1, BRCA2, GABARAP, CCNB1, LAMC2, HMGB2, KIF20A, NUDT21, NPTXR, TIGD3, SUPT16H, MARVELD3, RPL15, GUCY1A2, UBFD1, RAD51AP1, ILF2, RPUSD1, OGFOD1, FIGNL1, TRIB2, SPAG5, SMARCE1, RRM1, BCL11A, SLFN11, SPC25, SGO2, CPSF4, NELFCD, GREB1, TNFRSF10B, SEMA3A, CCDC86, CDK1, SHANK2, CDK6, NCAPG, TCF4, SLITRK6, MSX1, ICA1L, VASH2, CCDC34, REG3A, AP3B1, COL11A1, HPCAL1, KNL1, DACH1, SNRPD3, SMC1A, KIF22, GCNT1, DBF4, PATZ1, KNDC1, INHBC, RANBP1, TMEM213, EZH2, POSTN, FAM169A, THRA, DHX9, EXOSC8, TBX3, FKBP3, RBFOX2, STX18, CADPS, HDDC2, ARSJ, RAI1, PLVAP, FGFR4, ARL6IP1, TUSC3, CCDC81, HMGN1, PTGES3, SNRPA, MYBL1, CBX5, RPL35, FBXO5, ZNF786, ATP5F1C, LSG1, TRIM59, SNRPD2, PRP4K, FBN2, DNMT3A, ECT2, PUS7, CCT6B, ACTR8, NASP, PLCXD1, CRISPLD1, MAPRE1, FBXL2, ZBTB38, KIF23, TRDMT1, TSPAN6, KIF15, DNA2, RNPEP, RLN2, CDH2, REPIN1, BLMH, CENPU, POLB, PNMA8A, RPS5, TIMELESS, ZGRF1, STIL, ADAMTS19, FSCN1, SLC38A12, ZNF793, PIP5KL1, LYPD6, KIF11, COX6C, CYCS, KDM2B, MSI2, ZNF511, VSTM4, MYLIP, SUV39H2, HSP90AA1, PRIM1, GART, PPP2R2C, CCND2, IVD, MID1, MICOS10, CETN2, ZNF492, ANKRD50, SMCO3, LSM4, RPS19, LIG3, TIMM21, EPC1, ECE2, PZP, TUNAR, RAD51C, MAD2L1, CACNA1G, CNTRL, ATAD2, HMGB1, WDR62, ELFN1, EGFR, PSMD11, SIX4, AMPD2, SESN3, KLF10, TENT4B, RPL26L1, PLK4, TPBG, PFN2, USHBP1, EDAR, KCND1, UBXN10, SKA3, CAMTA1, RPS4X, ELL3, UBE2T, BRD7, INTS15, PLK2, CLSPN, HNRNPM, CEP43, ANAPC4, MCOLN3, ITIH5, PDGFC, GAS2, LSM5, GAREM2, SHROOM4, GPR137C, BCLAF1, HAT1, COL14A1, NPM1, ZRANB3, BMPR1A, ACOT7, SLC39A10, SCUBE2, PPIA, GLT8D2, TRIP13, WIF1, ZCCHC18, BRCA1, ADAM12, GTPBP3, PIP4K2A, RGS19, WDR76, SRP9, INPP5F, CUTA, CSRP1, TUT4, AURKA, MTF2, TARDBP, NEMP1, CLMB, FAM168B, ERH, CLIP3, NSD2, NDC1, NUP54, CDC25C, GABRQ, RASGRP1, TFDP1, EXOC5, CCDC170, TRIM25, RPL11, SFPQ, HAUS1, SLC29A2, CAVIN4, NARS2, TTC19, TOMM5, SRSF3, CACNA1D, SEZ6L2, SRSF10, GOLIM4, TRIM22, TIGD1, TMTC1, ADORA1, HNRNPUL1, KIF4A, HSPE1, STC2, BRIP1, MNS1, NEU3, C1orf74, ZNF445, SNRPD1, KIF21A, MCM8, MSH6, PARP2, CENPL, SMARCA4, SSR2, DESI2, IMMT, DHFR, LGALS1, SRSF12, TCF20, SLC25A35, CDCA7L, ERICH3, GPSM2, DIS3L, FAM193A, POP1, G6PC3, CHEK1, ISYNA1, MED1, BCAS1, SCARF2, RPS17, PSMC3IP, NRIP1, COLEC12, MCM10, QSER1, RHOD, ZNF704, CENPF, ICMT, DIO2, DONSON, SLIRP, PABIR2, ACTL6A, UGGT1, DCDC2, HDAC2, RBM15B, KPNA3, ZNF827, NUP50, ANKRD2, TSPYL4, H2AZ1, MEGF9, CCNB1IP1, SH3RF2, HACD3, SYT11, USP13, GXYLT2, LOXL2, NDC80, TRIM37, GREM2, BGN, SIPA1L1, RNFT2, KCTD20, OLA1, IGF1, DIAPH3, IPO9, CNN2, DKK3, METTL21A, NUP107, USP10, FBL, FIRRM, FOCAD, FARP1, PHF14, CHN1, LRFN5, FUT9, CDC20B, CENPE, KHDRBS1, NRXN1, ZNF544, LBR, NHS, GRB14, NRM, CENPI, CCP110, SNRPE, NUDT15, RBBP7, ZNF682, R3HDM1, GLA, SAMHD1, SCGB3A1, NCAPG2, PRKDC, PPP2R3A, RAB6B, CCT2, FGF11, NEIL3, FEN1, ABCG2, BEX3, ZWILCH, RAI14, HMCES, BUB3, G3BP1, ZNF608, WDR77, NUF2, COCH, CCDC24, CXCL12, EPHB3, BOD1, NUCLEOLIN, DDIAS, AFF3, APOLD1, SH3PXD2A, OPN3, ANAPC7, CDC45, CA12, DNMT3B, VWA8, ESCO2, CNPY4, KLHL23, PIGW, STARD4, KIRREL1, DNAJC2, SUFU, HMCN1, ETNPPL, SMC2, NOLC1, XPO1, ZNF300, RCOR2, CTR9, RCBTB2, CKAP2L, KIF20B, STMN1, ASCL1, COXFA4, PRICKLE2, PDGFD, WDR89, MARCKS, PIDD1, TUBGCP5, HOXA10, MUTYH, ZNF605, CCNE2, NUP205, CUL4B, ZC3H14, ZNF367, C5, PLXDC2, LRRC3B, ATIC, TRIM45, NONO, MTHFD1, YEATS2, LCLAT1, CDCA2, BID, PAXX, NCOR2, EED, PCDH19, ITGA6, USP49, NUDT10, ARMC1, TMEM8B, DCAF12, KLK1, PLEKHG4B, MSH2, NME4, KIZ, PARD3B, SPRED1, ACTMAP, MECOM, HNRNPC, POLQ, RAN, CCNA2, KCNAB2, CHTOP, ANKIB1, CABCOCO1, CKAP2, FH, PBK, CBX3, SEMA3E, INTS8, EPDR1, PRPS1, HSPH1, ZNF618, ABTB3, ZMYM4, SEMA3C, LRR1, MEST, SYNE1, PIK3R3, TSPYL5, KIF18A, ODC1, MAPDA, WDHD1, NPR2, PARPBP, RUNX1T1, LRRC45, DYNC1LI1, WNT5A, HEATR3, CENPW, DEK, VRK1, PASK, ANO1, RAD54L, RAD18, KIF2C, PHTF2

Column: Data_Sheet_4.xlsx-kME-greenyellow; Data_Sheet_4.xlsx-kIM-greenyellow
Genes (175): PTGES, C1QC, CAPZB, CTDSP2, HLA-F, CYTH4, CAPRIN1, KIR2DS1, STRA6, MEIS3, PODN, MAPK7, CCDC88B, GGT5, CARD11, SEMA7A, FAM124A, TLNRD1, SOCS1, FAM78A, POU6F1, TSKU, KIR2DL2, KIF21B, ELN, MYH11, PLK3, BATF3, SNED1, SH2D2A, ICOSLG, UBTD1, LY86, FAM20C, SYNPO, CD6, ACTA2, CD3E, LPAR1, AXL, CHST1, TMEM86A, BATF, SPOCK2, ITGAL, ADAM8, PPP1R18, EFNB1, TMC8, CSDC2, ELF3, CLDN5, FGFR2, ARID3B, ACKR1, C5orf46, SLC45A3, TINAGL1, HLA-B, RORA, LAT2, ASB2, ADGRG3, ABL1, ZCCHC24, HLA-A, WNT6, IGFBP7, DHRS3, MATK, EFHD2, MSC, ITGB7, DENND2B, IRF9, LATS2, SULF1, TAGLN, MMP2, GPS2, KIR2DS5, HLA-C, TGFB1I1, FCMR, DTX1, ELMO1, CD7, KRT86, GNGT2, TMEM92, ARHGAP23, LAMC3, LILRA2, SPARC, ADRA2C, FKRP, GPX3, LAIR1, FBLIM1, TOR4A, KIR2DL5A, TSPAN18, PVRIG, RHOG, RELB, CORO7, ENG, RASGRP2, GNA15, PRICKLE3, RAB3IL1, SNX33, MDFI, KIR2DS4, FNDC4, MAP7D1, APBA3, ABI3, TMEM176A, RXRA, PDGFRB, CD63, RAB7A, SFXN3, QSOX1, SASH3, CXCR3, RDH10, P2RY6, NBL1, PSTPIP1, ARHGDIB, RIPOR1, GBGT1, KIR2DL3, IL12RB1, AOAH, SPNS2, TMPRSS6, DTX3L, HLA-G, H6PD, SLC40A1, CSF3R, TMPRSS3, SIRPA, MXRA8, LASP1, IRF7, SH2D3C, SIT1, TNFRSF18, RASAL3, TIMP1, PROM1, SERTAD1, TIPE2, CSF1, TJP1, ZAP70, CD40, DOK2, TLE2, SLC7A5, LIF, ZNF683, AK1, TBC1D10C, GPR153, RIN3, CAVIN1, LAMC1, GNLY, PHC2, LSP1

Column: Data_Sheet_4.xlsx-kME-lightcyan; Data_Sheet_4.xlsx-kIM-lightcyan
Genes (44): APOC1, WNT5B, AAK1, CD52, GZMB, RASGRP3, CORO1A, PRF1, AEBP1, RAC2, NKG7, RAB13, SLC8A1, OPTN, NCF4, STK10, PRKCA, PF4, RGL1, KIR2DS2, LTB, CDKN1C, PGK1, MEIS1, SAMD9L, IL2RB, MMP19, PTPRC, UPP1, ARHGAP9, CCL4, VSIR, MFNG, FXYD5, STK38, CALD1, JAK3, RUNX3, ARHGAP45, SELENOM, CARD6, SELPLG, PTPRCAP, CHST11

Column: Data_Sheet_4.xlsx-kME-magenta; Data_Sheet_4.xlsx-kIM-magenta
Genes (189): PRR14L, DOT1L, MZT2B, PLA2G4C, HCN3, LPP, FNDC5, ITPKB, LIMK1, KLF7, JUND, PROSER3, AKAP8L, ZFYVE28, OBSL1, SLC35E1, DCAF7, SHANK3, NUMBL, NSUN5, CNOT3, CPSF7, CPNE5, SETD1B, MT-ATP6, ARHGEF1, MAST4, DCTN2, ZNF333, TCF7L2, SRRM2, SPDEF, PRR19, SKIL, DVL3, FBRSL1, KMT2D, COL1A1, FITM1, RBM41, MMP25, THUMPD3, NOTCH4, CGAS, EXOC3L2, KCNH6, MAPK15, PPP1R16B, KCNJ5, MTMR9, SPG21, SMYD1, ZNF875, ZNF91, CLASRP, DNAH1, ZSWIM8, COA8, SYP, POMT2, TSC22D4, SF3B4, CDH24, QPRT, PFN1, TBC1D2B, FUT7, IDS, ZNF451, DLGAP4, EBI3, CAMK2B, TSPOAP1, MAP2K7, AFDN, FAHD2A, LENG8, GRB7, TLCD3B, USP34, GNB1, TMEM67, FOXP1, DMWD, ZNRF1, TPR, PLIN2, PGGHG, RAB14, SNX22, TPM4, MYO15B, USP35, NPFF, SLC25A16, PODNL1, CFLAR, APOBEC3G, MLYCD, MGRN1, B4GALT1, CRAMP1, FLT1, CDKL3, OLFM2, CCDC152, FMN2, CIRBP, SPTAN1, ARHGEF15, RAX2, MEIOC, EIF3K, AGAP9, PCED1A, DTX3, FGFR1, SLC5A11, NUP153, RSKR, SAMD4B, BRD2, DDX17, DDX59, DND1, SH3BP2, SULT1A1, GPR27, DSPP, DYNC1H1, FBXW12, NAT16, CALCOCO1, BMP7, LDB3, CCDC40, SIGLEC7, CENPT, ZNF721, SFRP5, DMPK, ZMIZ1, UBA1, MBD6, MACF1, VAMP2, UBQLN4, POGZ, ARHGAP44, CD37, RDH13, GSTM2, SLC35D4, PNCK, GRM2, AFF1, ENGASE, MINK1, MLLT6, SLC26A6, MT-ND2, MT-ND4, NCR1, SPN, SPDYE2, ATF7IP, RNF207, NUP210, MT-CO1, UBXN1, NEK8, ATAT1, SLC4A4, NISCH, NRSN2, TFAP4, TEAD1, ZNF160, SLC35D1, BANF1, KANSL3, CEP170B, PRR36, MED12, HECTD4, VWA3A, VCAN, NUP62, GPR156

Column: Data_Sheet_4.xlsx-kME-pink; Data_Sheet_4.xlsx-kIM-pink
Genes (216): DGKQ, TRIM38, ZNF292, ZNF500, FHIP1B, D2HGDH, TCF21, RHOC, TIE1, ZNF335, TNPO2, KMT5B, RCC1L, DDX42, DIP2C, SYMPK, MFSD8, CCNT2, FNBP4, PMP22, TARBP1, MARF1, PWP1, EIF3A, TMEM106A, CCDC88C, CLK4, SLC17A9, STX16, ZNF248, MDN1, CEP164, TTC17, METTL3, RASEF, ZNF662, PRRC2C, ZNF10, TSC1, GSDMB, L3MBTL1, GPHRB, RCOR3, MDM4, OGG1, DNAAF9, TMEM44, WSB1, MT-CO2, ELP6, DTNBP1, BDP1, ZMAT1, HOOK2, NPHP3, ALG13, KMT2A, AHCYL1, UHRF2, DGKH, BTBD19, ARFGAP1, NBPF1, BLTP1, TAF1D, BBS5, DMTF1, RDH5, EML6, AKAP17A, ATXN3, PCF11, MKNK1, CD276, COLQ, INO80D, GALNT2, ABCC5, PCM1, BIRC6, GPCPD1, PHF1, CSPG4, EIF4G3, CDC16, RBM5, PLAGL1, PRRT2, MED13, XBP1, RRBP1, ZNF141, NINL, ARGLU1, ERI3, MARK3, MED26, UTRN, CAPRIN2, MSANTD2, OGT, LRCH3, MICALL2, RBM39, AKAP9, HNRNPDL, ZNF266, ARF1, ZCCHC8, HNRNPA1, SDAD1, CREBZF, PAN3, MYSM1, ADGRA2, CEP95, PPM1H, PSMG4, YJEFN3, RBM6, RAD9A, KHDC4, BORCS5, ANAPC5, DIP2A, HNRNPK, MCF2L, TPCN2, IGF1R, MTCL2, SUGP2, PHIP, GATAD2B, NDE1, CCDC14, AHI1, IQCN, MAN2C1, BAZ2B, PCGF3, TGIF1, PAN2, CHD2, RAD23B, ZNF83, ARID2, MYO19, CHKB, CDC50A, EHD4, KLHL3, VPS37A, RBM14, SLC25A27, NEK3, PANK3, ZFHX3, CLK1, ZNF763, TRAPPC10, ZMYM5, SF3B1, MAP3K2, HMBOX1, SLC6A16, LCOR, CHD9, TNFRSF25, SREK1, RAB11FIP3, ATXN7L1, N4BP2L2, PHYKPL, TNRC6A, SRSF6, HOOK3, SRSF11, INPPL1, RIF1, GOLGA2, BPTF, APPL2, RALGAPA1, CYP46A1, UBAP2L, ANKRD13D, SEC16B, NKTR, SMURF2, TMEM86B, TIA1, SCAF4, TNKS2, USP24, TMEM91, EBLN2, TOP6BL, GOLGB1, KDM2A, ANKRD36, IFT27, PKD2, SYNGAP1, LUC7L3, DCAF8, ANKRD10, DENND6A, LCAT, DIS3L2, BOD1L1, OGA, SENP7, ZFC3H1, IKBKB, TTC14, ZNF514

Column: Data_Sheet_4.xlsx-kME-purple; Data_Sheet_4.xlsx-kIM-purple
Genes (223): EGR1, FLI1, RAP2C, FILIP1L, TGFBR1, PGM2L1, BACH1, FERMT1, ADA, AREL1, CLIC2, NTAN1, CTSS, EDEM1, HIPK2, PRKCE, ABCB7, CSRNP2, PTP4A2, CHST15, LAPTM5, FAS, RBPMS, DHX32, ISCU, UBE2E1, ELK3, RAP2A, DOCK11, FAM135A, SERPINB1, SLC36A4, STAM, ACOT9, RELL1, KCTD10, SAMD9, VAPA, ADAM10, CST7, UBE2W, PXDN, FNIP2, ENPP5, ARPC2, MFSD1, BMP2K, LXN, PRKAR2B, CCN1, PBX3, ING1, MSRB3, CCL21, C1QB, OSTM1, CD93, STAM2, ASAP2, GOLM2, CD59, CDK17, LST1, KLHL6, CDC37L1, LGALS8, EMCN, N4BP1, TNFRSF21, RNASEL, DIPK1A, PRDM1, UBASH3B, SLC2A10, BPGM, CD1D, PAK2, SH3BP5, HTR2B, TGFA, CDKN2AIP, GNG12, CFL2, PAPSS2, ACTR10, C1QA, SLC38A6, EFEMP1, NEXN, SPRING1, SECISBP2, HEATR5A, ITGAM, ABL2, ETS1, TIAM1, CCND3, DCBLD1, CHSY1, CASP1, GNB4, TNFAIP8, HCST, RTN4, RAB31, ARMC9, RPS6KA3, SMAP1, TPST1, CNN1, IL13RA1, MS4A4A, ZFAND6, IFIT3, LYZ, ELMO2, LUM, GBP1, CYRIB, COX20, FNDC3A, LYN, SSH1, B4GALT5, SYTL2, FGD3, PPP4R1, PARVA, APBB2, TOR1B, USP42, UBR1, CLMP, CELF2, SETD7, ARPC5, DSE, WDR26, CAB39, INSIG2, EPSTI1, CYB5R4, TIMP2, GIMAP8, PGS1, SDCBP, F2R, TUBA1A, C1GALT1C1L, ABHD17B, ZC3H12C, SP140L, RAB23, RNF111, STARD13, TWIST2, GIMAP7, CYP20A1, AOPEP, HCK, RBMS1, MRAS, BICC1, CAV1, HSPBAP1, SNRK, CREM, PTPN1, WIPF1, SLC46A3, PARVG, GOLT1B, PDLIM2, GPNMB, ADGRL4, RND3, TBL1X, USP3, RCN3, PLPP1, ENPP2, FERMT2, ATP6V1C1, MS4A6A, KIF1B, CD14, PARP9, LEPROTL1, GPRC5B, FGD6, RNF145, ST8SIA4, LOX, STK17A, SLC41A2, ARHGEF10, CORO1C, CAB39L, TM6SF1, TRIM69, ETV6, TDP2, MYO5A, PARP8, C11orf96, VEZT, GPRIN3, MDFIC, CCDC50, RAP1B, DOCK10, NR4A1, PRKACB, RTP4, RECQL, CTBP2, CRLF3, CERK, C16orf54, IRF2BPL, PECAM1, TYROBP, SLCO2B1

Column: Data_Sheet_4.xlsx-kME-salmon; Data_Sheet_4.xlsx-kIM-salmon
Genes (133): LSS, TMEM187, CYP11A1, TRIM35, TMC4, DHRS13, CEP44, FRMD4B, BSPRY, ACVRL1, EPCAM, GARRE1, JAZF1, WDR45B, SESN1, MLX, CDS1, TPD52, PCCA, PPP2CB, TMEM120A, CWH43, ARSD, NOL3, CFAP251, LPCAT3, TP53INP1, NEBL, RHOU, SFTA2, RABGGTA, OXCT1, PDCD6IP, UAP1, HMOX2, PEX11A, NEDD4L, CDYL, RC3H2, UNC13B, BFAR, RIPK3, KIF3B, RNF123, PRR13, LRRC8E, PRRG4, ATP6V1C2, THEM4, USP53, MIER1, PIK3R1, VDAC1, ZNF600, FAM13A, DNAJB13, MTR, RASSF7, RAB40C, ZBTB42, SH3BGRL2, NT5E, PTGDS, NPC1, PAPSS1, TMEM141, ABCA5, GCLM, PIGO, ICA1, MIEN1, ZDHHC12, KDF1, AVPI1, DDIT4, AUP1, ADIRF, ADAMTS8, MYLK3, VPS25, PIGG, PHYHD1, ZC3HAV1, SLC44A1, BICDL2, TAF6L, DNAJB12, BTAF1, ATP6V0B, SAT1, IRF6, ZBTB7C, ATP11B, MUC1, BTBD8, WWC1, ENTPD5, PLLP, CIAO2B, UBE2D2, HMGCL, KRT18, COG1, CAST, PKP3, DMXL1, KIAA1671, RGMB, BCAP31, ELMO3, KRTCAP2, DUOX1, LARGE2, MOAP1, DOP1B, ARSA, ARRDC1, NUDT16, IRAK4, MYO9A, TJP2, VPS37B, TMSB4X, TLCD1, ABHD12, CA4, ARPC3, LGR4, KLF8, CNKSR3, SGPL1, OCLN, CDC42SE2

Column: Data_Sheet_4.xlsx-kME-yellow; Data_Sheet_4.xlsx-kIM-yellow
Genes (527): RPRM, RGS16, FBXL16, CDKN1A, CHRD, C6orf132, TTLL4, NPR1, TGM2, PTPRU, ACOT8, NPLOC4, IFNGR1, NCOA3, DEF8, CCDC71L, EIF5, ABAT, FUT2, CAPN2, DDX3X, TFEB, MYO7A, FXYD3, CISH, RASD1, SIPA1L2, CRIM1, FUT4, GRN, USP47, SERPING1, MISP, BKGD, UCP2, RALGAPA2, ACVR1B, CDK2AP2, IFRD1, ITGA3, S100A1, SFT2D2, BTBD6, RAP1GAP, GNA11, JAK1, IRS2, GJB1, ABI1, MOB1B, IER3, ARHGAP21, CNPPD1, LDHD, CTSO, SLC12A7, SOD3, ALDOA, RAPH1, NOS3, STK40, GPAT4, PNRC1, SLC34A2, S100A14, B3GNT7, SNX21, MTHFR, INAFM1, STAB1, SOCS3, ODAD3, DENND6B, S100A6, S100A4, VPS4A, PTBP3, UBE2L6, LRP10, TTC7A, PNPLA8, ITPKC, RGS4, CEBPB, DNM2, GLRX, AP1M2, EMILIN3, WASHC4, MRTFA, PNKD, GPX1, PITPNM1, NKD2, SELENOP, FOXQ1, LLGL2, KIF13A, TMEM134, PAFAH1B1, ATP6V0E1, PARP4, LY9, ACADS, RUFY3, RBL2, LMCD1, PHLDB3, MMP17, TMPRSS4, TP53INP2, FNTA, DESI1, NIPAL2, MINDY3, SNX9, SGPP2, EXPH5, LTBR, B3GALT4, HRH1, UBE2H, ABHD4, HIP1R, GALE, NEURL2, TMEM37, VPS13C, CD99, MAGIX, CRYAB, NUDT3, EML2, HIF3A, CITED2, ANG, CDR2L, CDC34, CCDC184, PRSS22, ARHGEF10L, CSGALNACT2, SPSB1, APOD, BTN3A1, ATL3, TCIRG1, SECTM1, ATP6AP1, HSD3B7, IGFBP2, LZTR1, EVPL, HOMER1, STAT2, CLDN3, IKBKE, ETNK1, S100A10, VASP, SMIM24, AQP3, ZCCHC2, ADAP1, TNFRSF10A, PALM3, ZBTB43, YWHAZ, MTMR10, ATP6V1A, VAMP3, WBP2, MOB1A, CTSA, TSHZ2, MBD2, TOGARAM2, ARRB1, S100A11, SQSTM1, PXN, TOX2, TMC6, B4GALT4, GPD1L, U2AF1L4, TRNP1, RNF144B, SACK1H, ARL8A, KLF15, TMEM255B, SLC10A3, CASZ1, BRI3, RAD23A, FAM3A, SSH3, ZFP36, GALK1, S100A3, TCTA, PTPRK, PROSER2, KLHL21, FLT3LG, NMRK1, CBX4, DYNLRB1, MAP7, CORO2A, VPS13D, SDF4, SLIT3, GYS1, EIF1, DNAJC13, CLCF1, MELTF, GGTLC1, POLD4, UBALD2, NHSL3, MT1M, GALNT11, PSEN1, CEACAM1, NAALAD2, MCOLN1, RRAS, CDIPT, SMIM5, PILRA, FBLN2, PPP1R3C, NIBAN2, KLF9, VPS37D, SLC7A8, PHAF1, MKLN1, SMPD1, TTPAL, CLBA1, IRX3, WDR45, MRPS2, ACOT11, TMEM87A, NCOR1, ECE1, ARRDC4, NGEF, VAMP5, CD200, CLUH, PLCB4, HLA-E, PDZK1IP1, LEFTY1, ACRBP, HPS3, MOB3A, MAFK, TCEAL4, MTCH1, FYCO1, SIRT7, SPATA2L, ROM1, ALDH3B1, APLP2, ZFAND5, KIAA1217, MT2A, SIDT2, SLC3A2, MMAA, ZBTB10, MTMR3, PLOD3, MMP24OS, METRN, DCDC2B, TMEM63A, RAPGEF3, CALHM2, PHF11, CXCL3, TAPBPL, OSBP, PRTG, H2AC18, TSPAN32, CASTOR1, SLC44A4, VAT1, PCED1B, CTSB, PRMT2, MED13L, RIOK3, G0S2, ADISSP, ATP8A2, ELF4, S1PR3, CTSW, ALAD, NNMT, STARD5, FADS3, MYO5B, AKAP13, PAX8, TICAM1, TYMP, GPRC5C, CHST7, FOSL2, KPNA6, CAP1, HOXB2, SORCS2, TPCN1, CTSD, ETHE1, ZDHHC18, SEMA4B, CAMTA2, FGF18, PLAAT4, BTRC, SRC, RTKN, PGAP6, STARD8, MBOAT7, GDPD5, MASP1, AFTPH, CRAT, ATOH8, PLCD3, TSPAN12, MAL2, JUP, PARD3, ARRDC2, LIMA1, LCN2, PARP3, SLC35F6, MT1E, CTNNAL1, VWA1, ATP11A, SH3TC1, YPEL3, TMEM61, ID2, LRP3, ARHGAP27, FLII, SLC48A1, IL1RN, CPEB4, MVP, LGALS3, SLC39A13, CCNI, TMUB2, EPS8L2, HSPB2, TNFAIP2, MGAT5B, PANX2, CALCOCO2, NT5C2, DUOXA1, FA2H, PYGL, UCKL1, PPP1R11, TMEM176B, TAPBP, PTPN6, TRIM47, SH2D3A, MTMR14, ABCC3, AP1G1, ADCY5, DEDD, ARHGAP4, PRDX5, PTPRM, ADAMTS12, PGRMC2, PC, CTNNA1, ANXA1, S100A16, ACSL1, PLEKHM1, IBTK, TLR3, SNX15, BACH2, CARS1, TAP1, BAIAP2L2, TRIM8, SLC38A2, CNKSR1, STAT3, CEBPD, SNX29, CIMAP1B, RIGI, SQOR, TES, TAGLN2, CLN3, CFD, CBLB, GDF15, KPNA1, TUT7, BCL2L1, PRSS3, ITSN1, ITPRID2, DENND3, SLC25A29, SHB, MEF2D, YIPF3, APOE, PTN, CSTB, TH, TBC1D2, MAL, TNFRSF1A, C2, NDRG4, SPINT1, JUNB, HOXB6, RAB11FIP1, EXD3, SLA2, SERPINA3, RNF10, SPRYD4, TRADD, LGR5, CUX1, CEP126, CERS2, TRAPPC8, MT1F, RORC, GPX4, TMEM245, TTC22, CLDN7, AHCTF1, PIM3, GDA, STIM1, CDH1, NATD1, PPP1R15A, GGNBP2, SERPINE1, ADIPOR1, WNK1, BTG2, SH3BGRL3, SHROOM1, TOM1, MAP3K4, C19orf33, ZEB1, TPM1, KLF4, PARD6A, FAM107A, ENO2, LRRC25, TMEM204, EZR, DES, FNDC10, PPP1R13L, MXI1, SMIM29, PRRG2, HBP1, CD151, CLDN4, SUN2, RAB40B, ENDOD1, ZBTB20, DVL1, IQGAP1, GNPTAB, SFN, LYPD3, PYGB, ITGB4, NPEPPS, NUP98, TTC9, MT1HL1, BTBD3, CMTM7, LRRC4, SIK2, ANKRD9, SPSB3, SLC27A3, OSR2, SLC2A8

Column: fgene-09-00453.nxml--Gene_name
Caption: Table **2**  A number of previously identified genes which were predicted in non-preserved modules; most of the genes built hub in the modulesTGF-β1ILsBCL-217β-HSDPGRESR1CLDNsHOXA10COL1A1PTENMMP-2
Genes (6): PGR, PTEN, MMP2, HOXA10, COL1A1, ESR1

Column: Data_Sheet_3.xlsx-Normal_vs_Minimal-Mild-UniGene_symbol
Caption: Supplementary File **S3**  Differentially expressed genes in normal endometrium and ES disease at minimal/mild and mild/severe stages based on Tamaresis et al. (2014)  Click here for additional data file
Genes (101): WAC, TRAF6, TAOK1, MTG2, MANEAL, IL17RC, HAX1, SMURF2, CTBP1, NAV1, NUDT3, CDC34, SARAF, FBXO28, PTPRS, CSNK1A1, ZMYM2, LRP8, MED23, TNIP1, RNF130, LMNA, CKAP2, MRPL57, PIAS2, CCDC71L, RUFY2, FXR1, CFLAR, PARVA, C1orf56, ESD, TMCC1, PDXDC1, VASH1, SEC61B, PTCH1, GUCY1A2, SLC30A9, WIPF3, RBM4, RASSF3, GART, SKIL, CNN3, MTUS1, PSIP1, PRELID3B, MSL3, POU2F2, DDX17, FAM76A, MYL12A, SELENOP, MPRIP, PGGT1B, NCBP3, PDE3A, UBE2J2, CYRIB, RFFL, RPL18, AGAP1, MRPL30, ARRB1, IRF2BP2, C11orf96, FZD2, ZNRF1, SREK1, CBX2, CDS2, MAF, SH3BP4, PSMA5, HNRNPUL2, KHDC4, CMIP, EXOC4, ASB3, FBXO32, EML4, EBP, SLC9A1, TCF3, EPC1, EPB41L4A, PPM1D, NECAP2, RMDN1, ETV6, FOXN3, LRPAP1, SUN1, TENT2, NFIC, GIGYF1, MTHFD2L, LAMA5, H4C9, NUCKS1

Column: Data_Sheet_3.xlsx-Normal_vs_Mild-Severe-UniGene_symbol
Genes (73): ZMYM2, MRPL30, CKAP2, IRF2BP2, MANEAL, RFFL, ZNF652, FXR1, PANK2, RNF130, PSMA5, CMIP, PDE3A, CBX2, PCMTD1, NFIC, MSL3, SLC30A9, KMT5A, EBP, ETFRF1, SMURF2, IL17RC, ASB3, RBM4, UBE2J2, SEC61B, MTUS1, EPB41L2, LMNA, H4C9, MAF, ARRB1, HNRNPUL2, SELENOP, NECAP2, HAX1, PTCH1, CRLS1, LRP8, AGAP1, POU2F2, MPRIP, TRAF6, MYL12A, PDP2, VASH1, RPL18, CTBP1, ESD, EML4, WIPF3, FSBP, PARVA, GIGYF1, FOXN3, ID4, GUCY1A2, SARAF, CYRIB, NCBP3, EPC1, SLC9A1, ETV6, PDXDC1, TAOK1, PTPRS, TMCC1, PIAS2, LAMA5, TCF3, CCN4, RMDN1

Column: Data_Sheet_6.xlsx-Lightcyan-Genes_1
Caption: Supplementary File **S6**  Gene ontology and KEGG pathway enrichment analyses of identified non-preserved modules and prediction of common TF binding sites on their hub genes  Click here for additional data file
Genes (30): SLC8A1, CCL4, UPP1, RAB13, MMP19, ARHGAP9, CHST11, FXYD5, APOC1, PF4, JAK3, NCF4, CALD1, RASGRP3, PRKCA, WNT5B, CORO1A, IL2RB, AAK1, PTPRC, OPTN, STK38, PRF1, MEIS1, CDKN1C, MFNG, AEBP1, STK10, LTB, GZMB

Column: Data_Sheet_8.xlsx-Sheet1-Unnamed_1
Caption: Supplementary File **S8**  List of target genes of ES differentially expressed miRNAs predicted by Ohlsson Teague et al. (2009) that were found in each non-preserved module  Click here for additional data file
Genes (167): XPO1, EPC1, DST, UBE2A, ICMT, SEMA3A, PPP2R2C, PCGF6, CAMTA1, TULP4, FNDC3B, MASTL, SMARCA4, ANLN, MYLK, ATAD2, OAZ2, MYB, AMPD2, MAPRE1, CCND1, KHDRBS1, THRA, TRIB2, FGF1, CXCL12, SOX12, HMGN1, SYT1, PSIP1, PHC1, TARDBP, MMD, MAP1B, PPP1CC, NRXN2, PODXL, NCOR2, NASP, TTC19, DLC1, NAV1, COPS8, SPRED1, DNMT3A, PTEN, SOX4, KPNA2, KIF23, FGD1, CACNA1G, NPAS3, WDR62, SFPQ, PMAIP1, RFX5, NPM1, MATR3, ITGA6, COL3A1, VANGL1, TBX3, CPSF6, NHS, SLITRK6, MMP16, COL12A1, ZNF367, KLF10, MAT2A, RBM15B, EDNRA, LEF1, CDH2, NRIP1, MYLIP, GCLC, ANK2, CCND2, NMT2, PRICKLE2, PDGFC, NCOA4, TRIM37, SUFU, SFRP1, E2F1, TFDP2, LBR, PHTF2, DEK, DHX15, KPNA3, NSD2, LRFN5, AKAP1, EPHA5, GAS7, EPHB3, MARCKS, HMG20A, PER3, API5, PAK1, STMN1, HMCN1, NETO2, TSPYL4, RAB6B, KIRREL1, COL11A1, SMARCD1, DIO2, RCN2, BCL11A, E2F7, CDH11, BLMH, HMGB1, ABTB3, CRISPLD1, NOVA1, SRPK1, PTGES3, RAB30, PAPOLA, HMGB3, RBBP7, TJAP1, ATF5, SYDE1, ELK1, HSPD1, SKIC8, CPM, AP2S1, CLTC, LRRC3B, POGK, FBXL2, DNAJB5, H2AZ1, SEPHS1, EPDR1, RAI1, RAVER2, ADAMTS6, GAS2, NME4, PPP2R3A, DNMT3B, PKP4, RASSF2, DACH1, DPF1, CASKIN1, HSPE1, PLK2, KIF21A, BCLAF1, PFN2, MYH10, GDI2, AZIN1, CDK6, FKBP3, CCNE2

Column: Data_Sheet_8.xlsx-Sheet1-Unnamed_2
Genes (91): PANX2, ABHD4, FUT4, KLF15, ZFP36, PTPRM, TFEB, CTNNA1, MXI1, TP53INP2, NCOA3, PAFAH1B1, CDKN1A, BCL2L1, SLC38A2, CAP1, KIAA1217, SIPA1L2, ARRDC4, CITED2, NGEF, RBL2, AKAP13, STARD8, BACH2, STIM1, CRIM1, ALDOA, ARHGEF10L, MAP7, VAMP3, ITPRID2, SIRT7, STAT3, ID2, FBXL16, ATOH8, TNFRSF1A, KLF9, BTG2, GJB1, MGAT5B, SERPINE1, MTMR3, AP1G1, TOM1, HOXB6, RTKN, PC, FOXQ1, PGRMC2, LLGL2, RRAS, SORCS2, IRS2, RAB11FIP1, VAT1, RASD1, TPCN1, EPS8L2, KLF4, ZBTB10, GLRX, HBP1, SEMA4B, SH3BGRL3, PLEKHM1, OSBP, MEF2D, ACSL1, ACVR1B, YWHAZ, MAL2, TSPAN12, JUP, ARHGAP21, NDRG4, ATP8A2, DEDD, RIOK3, CPEB4, UBE2H, ZDHHC18, RAPH1, CHRD, MASP1, FXYD3, PPP1R11, MRTFA, CORO2A, ANKRD9
